Source: Rummagene, which extracts columns of genes from supplementary tables. Genes are given as human symbols even where the study used another organism, and not in the table's order.

Genes (27): AXL C5AR1 CCR2 CCR6 CD14 CD24 CD27 CD28 CD38 CD4 CD44 CD69 CD80 CD86 CTLA4 ENTPD1 FCGR1A FLT3 ICAM1 IL7R ITGA5 KIT PTPRC SELL SLAMF1 SPN THY1
Column: CYTO-95-422-s001.docx-2-Target
Caption: Appendix S1 Supporting Information  Click here for additional data file

Genes (8): C5AR1 CCR2 CD14 CD274 CD38 MRC1 SIGLEC1 TMEM119
Column: CYTO-95-422-s001.docx-4-Target_protein
Caption: Appendix S1 Supporting Information  Click here for additional data file

Genes (7): CD19 CD36 CD5 CXCR5 NCR1 PTPRC SELL
Column: CYTO-95-422-s001.docx-5-Target
Caption: Appendix S1 Supporting Information  Click here for additional data file

Paper: PMC6590190
